Paper: PMC4326454
Source: Rummagene, which extracts columns of genes from supplementary tables. Genes are given as human symbols even where the study used another organism, and not in the table's order.

Column: 13040_2015_40_MOESM1_ESM.xlsx-Sheet1-Signficant_genes_for_high_versus_low_HAI_in_baseline_versus_day-7_gene_expression_following_TIV_2008_influenza_vaccination_GSE29619
Genes (182): ABCA12 ABTB3 ADAMTS3 ADAMTS9 AKAP9 AKT3 ANGPTL2 ANK3 ARHGAP23 ARID2 ATF7IP ATP11B B4GALT1 BSDC1 BTRC C9orf57 CACNB2 CAMK2G CAV2 CBX5 CCKAR CD1E CD44 CDC42BPA CDC6 CEP290 CHST13 CLN3 CLN6 COL19A1 COX20 CSPP1 CXorf65 DCAF6 DCN DDAH1 DGAT2 DHCR24 DIP2C DLX5 DNAJC3 DNM3 EIF3B EIF3C EIF4A1 ELK1 EML4 ENTPD7 FARSB FBXL4 FGF23 FNBP4 FNDC3A FNDC3B FUS FYRD1 GDAP1L1 GFPT1 GIMAP1 GMFG GNAS GPATCH4 GPR26 GREB1L GSC2 GTF3A HCN4 HNRNPU HPCAL1 HTR1D IGSF21 INTS2 ITSN1 IYD KATNBL1 KCNJ12 KIF26A KLF12 KLF9 KLHL24 KRIT1 LIN37 LIPJ LRSAM1 LSG1 LSM14A LUZP1 MAP2K7 MARCHF6 MBTD1 MED28 MEFV MPZL3 MRFAP1 MTMR8 MXRA5 MYRIP NDUFB6 NEK1 NKTR NPHP3 NPNT ORMDL2 PAG1 PAM PAX3 PAX4 PDCD4 PDE1C PDP1 PIK3R5 PLEKHA5 PLPP3 PPP3CC PTEN PTK2 PTP4A1 PYCR2 RAB6A RABEP2 RALGAPA1 RANGAP1 RASA3 RBM14 RBP1 RFX7 RHEB RHOQ RIPPLY1 RNF157 RRP9 SCGB3A2 SEC62 SEZ6L2 SLC16A7 SLC19A1 SLC30A1 SLPI SMARCA2 SPAG11A SPRTN SRXN1 ST6GALNAC6 STAMBPL1 STK38 STOX2 SWAP70 SYTL4 TAF10 TCF12 TDG TDRD3 THEMIS TMEM129 TNFRSF10A TNPO1 TNRC6B TPM2 TRMT10A TRPM6 TSLIG3B TTC28 TTC39C UBE2D1 UCMA UGT2A3 UPF3A USP24 USP48 VTI1B VWA3B WBP4 WTAP XPO1 XPR1 ZBTB25 ZBTB35 ZC3HC1 ZNF506 ZNF589 ZNF701 ZSWIM8

Column: 13040_2015_40_MOESM1_ESM.xlsx-Sheet1-Unnamed_3
Genes (183): ACD AFF1 AKAP10 AKT3 ANGPTL2 ANLN APOLD1 ARHGAP23 ATAD3C ATF7IP ATP13A2 BHLHE41 BLOC1S1 BOD1L2 BOLA2 BTAF1 BTRC BUB1B C11orf58 CAPRIN1 CATSPERD CBARP CD47 CDC50A CDH3 CDK12 CDK2 CHML CKAP4 CLEC2D CLGN COL19A1 CSPG4 CT83 CXorf58 DCN DHCR24 DHX15 DLX5 DNAH1 DNAJC3 DNM1L DRC4 DTL DUSP10 EFCC1 EHMT1 EIF3C ELFN2 EMC1 EMX2 EPHX3 ERLEC1 EXD1 EZR FAM161A FBXO9 FITM1 FUS FUT2 FYRD1 FZD6 GABRB3 GCC2 GLO1 GNAS GNRH2 GPATCH4 GPR183 H2BW2 HECW1 HEY1 HNRNPR HSP90AB1 HSP90B1 HTR2A IFT46 IL3RA INPP4A ISG20 KCNJ12 KIRREL1 KLF12 KLF9 KLHL31 KRT7 LCK LCOR LMNA LOC389831 LRFN5 LSG1 MAGOHB MEFV MLLT11 MOCS1 MRFAP1 MSRA MTG2 MUCL3 MXRA7 NACAD NFATC1 NKTR NOL12 NPNT NR1D2 NRF1 NUP54 OBSL1 OGA OLIG2 OR1J2 OR52D1 PA2G4 PALMD PDCD4 PDGFRB PDXK PHC3 PHF14 PIERCE1 PIK3R5 POLR2A POU4F1 PPA1 PPIA PRKCA PRP4K PRR14 PSAT1 PTBP3 PTGFRN PTPN7 RAB3GAP2 RASD2 RBM26 RCAN3 RECK RGCC RHOQ RNF157 RPL28 RRP36 RTN4RL1 SAMD1 SEC61G SKIC2 SMARCA2 SMC6 SPATA24 SPIRE2 SRCAP STAG1 STIM2 SUGP2 SUPT6H TAF10 TAFA5 TLNRD1 TMBIM4 TMEM176A TMPRSS2 TMT1A TPM2 TRIM15 TRMT10A TRPV2 UBE2J1 UBE2R2 UBE3A UBE4B UCHL1 USP2 VPS13B VRK3 XPA ZBTB11 ZBTB35 ZFAND5 ZFX ZIC1 ZNF701

Column: 13040_2015_40_MOESM1_ESM.xlsx-Sheet1-Unnamed_6
Genes (145): ABAT ABTB2 ACAT2 AKAP13 ANGPTL2 ANK1 ARFGEF3 ARHGAP33 ARID1B ATOH8 ATP1B1 B3GAT2 BCAP29 BMAL1 BMAL2 BRD2 BRWD1 CADM4 CBX5 CCDC13 CCDC186 CDK13 CDK16 CEP70 CNNM4 COX8A CTF1 CYCS DCAF4L2 DCAF5 DFFB DLX5 DRC11 DUSP15 DUSP21 DYNLT3 EML3 EMX2 EPB41 FABP6 FAM120C FGFR1 FOXP1 GFPT1 GNL3L GSTM3 H1-2 HDGFL1 HELB HNRNPR HSF2BP IGFBP5 IGK ITGA7 JMJD7 JRK KANK1 KAT5 KLHL24 KLRG1 KMT2C KPNA3 KRT7 LRRC46 LRRC59 LST1 MACF1 METAP1 MIEF2 MROH2B MS4A5 MSR1 NEMF NFATC3 NPR3 ORAI2 PAX4 PCDH18 PCDH7 PDE6B PDIA4 PEX3 PHF1 PHF20 PIEZO2 PIGS PMPCB PMS2 POLQ POLR1C PPIA PPP1R18 PRAME PRKCA PRKCH PRKCI PRKRIP1 PRR14 PTHLH PTK2 RANGAP1 RAPGEF6 RBM33 RNF157 RNF26 RUNX1T1 SCARB2 SCG5 SEPTIN4 SERF1A SH2D1A SIDT2 SIRT3 SLC16A7 SLC22A8 SLC38A1 SMC5 SPG7 SPINK4 SPOCK2 SRSF7 ST18 ST3GAL1 SUMO2 TBL1XR1 TCIRG1 TFAP2A TMC1 TMCC1 TMEM87B TNKS TNS2 TP53BP1 TP63 TRA2A TRAPPC13 TRPM7 TRPV2 TSEN34 TSR1 TTBK2 TYR UPK1A YAP1 ZNF567

Column: 13040_2015_40_MOESM1_ESM.xlsx-Sheet1-Unnamed_9
Genes (12): BSDC1 CHST13 GDAP1L1 GPR26 KCNJ12 LRSAM1 NEURL3 PAX4 PIK3R5 RBM14 RBP1 TPM2

Column: 13040_2015_40_MOESM1_ESM.xlsx-Sheet1-Unnamed_10
Genes (13): BSDC1 CHST13 GDAP1L1 GPR26 KCNJ12 LRSAM1 PAX4 PIK3R5 RBM14 RBP1 SEC62 TPM2 UCMA

Column: 13040_2015_40_MOESM1_ESM.xlsx-Sheet1-Unnamed_11
Genes (5): KCNJ12 MTG2 PIK3R5 SMC6 TPM2
